Paper: PMC11861078
Source: Rummagene, which extracts columns of genes from supplementary tables. Genes are given as human symbols even where the study used another organism, and not in the table's order.

Column: or-19-1516409.nxml-TABLE_4-Gene_s
Genes (6): MYC, CDK6, ZNF217, RB1, CDH1, TP53
